Paper: PMC8254356
Gene lists read by software from the paper's tables and supplementary files (Rummagene). Names were converted to human gene symbols, whatever the organism studied; row order is not kept.

Column: 12864_2021_7795_MOESM3_ESM.xlsx-Upregulated_Genes-gene_name
Caption: genes, 62 were previously established as regulated by hypoxia and/or HIF1α (Fig. 5A, Table **S3**)  Additional file 3 Table S3. Gene ontologies, pathways, and select literature references for differentially expressed genes with HIF1α binding
Genes (83): AAMDC, ABCC1, ANGPTL4, ARHGAP1, ATXN1, BHLHE40, BMP4, BNIP3L, CA2, CCDC77, CCN2, CHAC1, CHRNA7, COQ8B, CSRNP1, DCLK1, DHTKD1, DOCK11, EDN2, EGLN3, ENO1, ENO2, FAM13A, FAM169A, FAM43A, FBN3, FLT1, G0S2, GADD45B, GPI, GRIP1, HOOK1, HS6ST1, JARID2, KDM3A, KDM5B, KLF11, KLF2, LDHA, LMCD1, LRP2, MAPRE2, MRPS6, NARF, NPAS3, NPTX2, NRBP2, NRSN1, P3H2, P4HA2, PAM, PANK4, PBX3, PDLIM4, PFKFB3, PID1, PIGL, PLA2G4A, PNPLA8, PPP1R10, PPP1R14C, PPP2R2B, RAB11FIP4, RLF, RPA3, RPS6KA5, RRM2, RUNX1, SDC4, SDK1, SEMA5B, SEPTIN9, SIRT5, SLC16A1, SLC16A3, SLC2A1, SLC6A6, SOD1, STXBP5, TIPARP, UFM1, VEGFA, VSTM4

Column: 12864_2021_7795_MOESM3_ESM.xlsx-Upregulated_Genes-Alternate_Gene_Names
Genes (13): ASXL2, CCN2, COQ8A, FLT1, KDM3A, KDM5B, KLF4, P3H2, PASD1, PID1, PRDX6, SHC4, SLC2A1

Column: 12864_2021_7795_MOESM3_ESM.xlsx-Downregulated_Genes-gene_name
Genes (83): ABL2, ADAM10, ADAMTS3, ADGRG6, AHR, ARFGEF1, ARID5A, ATP6AP2, B4GALT6, BTD, CACNB2, CCND1, CCNY, CDKN1B, CERS5, CERS6, CNTNAP5, CPT1A, CREB1, CREM, CRTAC1, CYLD, CYTL1, DUSP6, EFNB2, EGFR, EPHA4, FAM53A, FLRT2, FN3KRP, FZD1, GATA3, GYPC, HIF1A, HSF2, ICOSLG, JAG1, KCNK1, KIF26B, KLHL8, LDAH, LDLRAD3, LZTS2, METTL21C, MMD, MYB, N4BP1, NECTIN3, NEMP2, NPY, NR2F2, NUAK1, PARP12, PDE7B, PHYKPL, PICALM, PPM1B, PREX2, PRMT8, PTP4A3, PXYLP1, RBMS3, RETREG1, RUFY1, SALL1, SH3BP2, SHROOM2, SIX4, SLC1A3, SLC31A1, SLC4A11, SLC60A1, ST7, TBC1D1, TMEM260, TMEM50B, TNFRSF11B, TNFRSF1B, TRIB1, TRIB2, VEZF1, ZFAND5, ZFHX4

Column: 12864_2021_7795_MOESM3_ESM.xlsx-Downregulated_Genes-Alternate_Gene_Names
Genes (16): ADGRG6, DDX43, DNAH17, DUSP6, GZF1, ICOSLG, LRATD2, NECTIN3, NEMP2, PITPNM2, PPP2R3B, RETREG1, SCEL, SLC60A1, ZNF217, ZNF385D

Column: 12864_2021_7795_MOESM5_ESM.xlsx-Sheet1-Mitochondria-associated_Gene
Caption: have well established functions critical for mitochondria biogenesis, structure, function, metabolism, and homeostasis (Table **S5**)  Additional file 5: Table S5. HIF1α-regulated genes with associated mitochondria functions
Genes (11): BNIP3L, COQ8B, CPT1A, DDIT4, DHTKD1, G0S2, HIF1A, MRPS6, PID1, SIRT5, SOD1

Column: 12864_2021_7795_MOESM2_ESM.xlsx-DEGs_Upregulated-gene_name
Caption: at least 0.60 in either direction at p < 0.05 (Fig. 4A, D, Table **S2**)  Additional file 2 Table S2. Gene expression analysis via RNA-seq of DMOG-treated vs untreated primary lens cells
Genes (183): AADAC, AAMDC, ABCC1, ACKR3, ADAMTS14, ANGPTL4, ARHGAP1, ARPC1B, ATP6V0E2, ATXN1, BAIAP2L1, BANF1, BHLHE40, BMP4, BNIP3L, BPGM, C9orf72, CA2, CA9, CAB39, CACFD1, CAPN2, CCDC77, CCN2, CDCA3, CDS2, CERCAM, CFAP36, CHAC1, CHGB, CHRNA7, CLK2, COQ8B, CSRNP1, CTTNBP2NL, CXCR4, DBNDD2, DCLK1, DHTKD1, DOCK11, EDN2, EFHD2, EGLN1, EGLN3, ENO1, ENO2, ERO1A, FAM13A, FAM169A, FAM20C, FAM43A, FBN3, FBXO45, FDFT1, FLT1, FOXO3, G0S2, GABARAPL1, GABRQ, GADD45B, GMNN, GPI, GRIK3, GRIP1, GRK5, GYG1, HAS2, HELLS, HIC1, HK1, HNMT, HOOK1, HS6ST1, IGSF9B, IL13RA1, ITGB5, JARID2, KCNC2, KDM3A, KDM5B, KIF25, KLF11, KLF2, KLHL3, LDHA, LMCD1, LOX, LRP2, LRRC15, MAGI3, MAP6, MAPRE2, MARCKSL1, MIMS1, MLLT6, MRM2, MRPS6, MYH15, NARF, NDRG4, NHERF1, NPAS3, NPTX2, NRBP2, NRSN1, NUP43, P3H2, P3H4, P4HA1, P4HA2, P4HB, PAICS, PAM, PANK4, PARVB, PBX3, PDE4B, PDLIM4, PDXK, PFKFB3, PFKP, PGF, PGM1, PID1, PIGL, PLA2G15, PLA2G4A, PNPLA8, PPP1R10, PPP1R14C, PPP1R3C, PPP2R2B, PRRG1, PTGS2, RAB11FIP4, RARA, RGS4, RHOB, RLF, RPA3, RPS6KA5, RRM2, RUNX1, SCD, SDC3, SDC4, SDK1, SEMA5B, SEPTIN9, SESN3, SFPQ, SIRT5, SLC16A1, SLC16A3, SLC2A1, SLC38A3, SLC6A6, SNAI1, SNAPC1, SNCAIP, SNED1, SOCS1, SOD1, SSX2IP, STARD3NL, STC1, STC2, STXBP5, SWAP70, TERF2IP, TFR2, TIPARP, TMEM171, TOR4A, UBASH3A, UBE2Q2, UBXN2A, UFM1, UMAD1, VEGFA, VSTM4, WNT2B, YPEL2

Column: 12864_2021_7795_MOESM2_ESM.xlsx-DEGs_Downregulated-gene_name
Caption: at least 0.60 in either direction at p < 0.05 (Fig. 4A, D, Table **S2**)  Additional file 2 Table S2. Gene expression analysis via RNA-seq of DMOG-treated vs untreated primary lens cells
Genes (234): ABCG1, ABHD2, ABL2, ADAM10, ADAMTS3, ADGRG6, ADPRM, AGO4, AHR, AK6, AKAP1, ALDH1A3, ANKRD61, ARAP2, ARFGEF1, ARHGAP35, ARID5A, ARMC7, ARSJ, ATP5MK, ATP6AP2, B4GALT6, BBS12, BDKRB1, BEND3, BICD2, BICRAL, BIRC2, BLNK, BORCS8, BST1, BTD, C10orf71, CACNB2, CBLL1, CCND1, CCNK, CCNY, CCSER1, CD99L2, CDKN1B, CERS5, CERS6, CILP, CLDN19, CNTNAP5, COX11, CPNE3, CPT1A, CREB1, CREM, CRTAC1, CTNS, CWF19L2, CXCL12, CYLD, CYTL1, DAAM2, DAZAP1, DBR1, DCLRE1A, DEPDC7, DMRT2, DUSP6, DYNC2H1, E2F5, EEPD1, EFNB2, EGFR, ELOC, EPHA4, ERCC6L2, ESS2, FAM53A, FEN1, FGD6, FLRT2, FN3KRP, FZD1, GATA3, GET1, GFPT2, GNPDA2, GPAT2, GRB10, GYPC, HEY2, HIF1A, HSF2, ICOSLG, IFITM3, ING4, ITGA2, JAG1, KCNB1, KCNK1, KCTD9, KIF26B, KLHL8, KPNA3, LDAH, LDLRAD3, LIN28B, LIN52, LMAN1, LZTS2, MAP3K1, MARS2, METTL21C, MFAP3, MICAL2, MMD, MPP4, MRGBP, MRPL24, MRPS33, MXD1, MYB, N4BP1, NAV3, NDUFAF7, NECTIN3, NEMP2, NEXMIF, NFE2L2, NMI, NOTUM, NPY, NR2F2, NUAK1, NUDT12, NUP153, ORC2, ORMDL3, PARP12, PCNP, PDE7B, PGRMC2, PHYHIPL, PHYKPL, PI15, PICALM, PIGB, PIM3, PLXDC2, PPM1B, PREX2, PRICKLE1, PRMT8, PRNP, PTH, PTP4A3, PTPRR, PXYLP1, PYCR3, RAB1A, RAB23, RAMAC, RBM12B, RBMS3, RETREG1, RFNG, RFXAP, RNF114, RNF170, RNF185, RUFY1, SALL1, SAMHD1, SASS6, SEMA6A, SERPINB10, SERPINH1, SERTAD4, SH3BP2, SHROOM2, SIX4, SLC1A3, SLC25A16, SLC25A32, SLC26A2, SLC31A1, SLC35G1, SLC38A1, SLC40A1, SLC4A11, SLC60A1, SLC9A7, SLC9D1, SMIM7, SMYD4, SPSB3, ST7, STK31, STK38, SYT11, TAF8, TBC1D1, TM2D2, TMEM229B, TMEM260, TMEM50B, TNFAIP3, TNFAIP8, TNFRSF11B, TNFRSF1B, TNFRSF8, TRABD, TRAF6, TRIB1, TRIB2, TRIM59, TRUB2, TTL, UBAP1, ULK2, UNC80, USPL1, VAMP4, VCAN, VEZF1, VEZT, VKORC1L1, VPS37C, WBP2, YTHDF2, ZBED4, ZC3H3, ZCRB1, ZFAND5, ZFHX4, ZNF207, ZNF518B, ZNF76
